Gene lists read by software from the paper's tables and supplementary files (Rummagene). Names were converted to human gene symbols, whatever the organism studied; row order is not kept.

Genes (12): PAX6 GSC SOX17 NANOG FOXA2 TUBB3 POU5F1 SOX2 NES CXCR4 ISL1 KDR
Column: v1.xml-Table_1-Gene

Paper: PMC5630174
